Source: Rummagene, which extracts columns of genes from supplementary tables. Genes are given as human symbols even where the study used another organism, and not in the table's order.

Genes (104): ACHE ADAMTS9 ADCY5 ANK1 AP3S2 ARAP1 ARL15 BCL11A C2CD4A C2CD4B CCN4 CCNQ CDC123 CDKAL1 CDKN2A CDKN2B CENPW CMIP CR2 CRHR2 DCD DGKB DNER DUSP9 ETV1 FAF1 FAM241B FTO GIPR GLIS3 GPSM1 GRB14 GRK5 HHEX HLA-DQA2 HMG20A HMGA2 HNF1A HNF1B HNF4A HUNK IGF2BP2 IL20RA IRS1 JAZF1 KCNJ11 KCNK16 KCNQ1 KIF11 KLF14 KLHL42 LAMA1 LINGO2 LPIN2 LPP LYPLAL1 MAEA MAP3K1 MC4R MPHOSPH9 MTNR1B NXN PCBD2 PCNX2 PEPD PEX5L PLEKHA1 PLS1 PPARG PRC1 PROX1 PSMD6 PTEN PTPRD RASGRP1 RHOU RNF6 SDHAF4 SLC16A13 SLC30A8 SPRY2 SRR ST6GAL1 SYK TCERG1L TCF7L2 TGFBR3 THADA TLE1 TLE4 TMEM154 TMEM163 TMEM18 TP53INP1 UBE2E2 VEGFA VPS26A WFS1 WWOX ZBED3 ZFAND3 ZFAND6 ZMIZ1 ZPLD1
Column: pgen.1006466.s010.xlsx-All_T2D_associated_entries-Reported_Gene_s
Caption: with the Disease/Trait, “Type 2 diabetes”, resulting in a list of 150 reported genes (**S1 Table**)  Gene candidates linked to T2D risk loci from human GWAS, and their mouse homologues.Separate tabs list: Tab 1, ~300 entries in the GWAS catalog for genomic loci associated with the disease/trait “Type 2 diabetes”; Tab 2, distinct genomic loci and their associated P-values; and Tab 3, candidate human genes reported for the loci, with accompanying mouse homologues obtained from http://www.informatics.jax.org.(XLSX)  Click here for additional data file

Genes (94): ACHE ADAMTS9 ADCY5 ANK1 AP3S2 ARAP1 ARL15 BCL11A CCN4 CCNQ CDKAL1 CENPW CMIP CR2 CRHR2 DCD DGKB DNER DUSP9 ETV1 FAF1 FAM241B FTO GIPR GLIS3 GPSM1 GRB14 GRK5 HLA-DQA2 HMG20A HMGA2 HNF1A HUNK IGF2BP2 IL20RA IRS1 JAZF1 KCNJ11 KCNK16 KCNQ1 KIF11 KLF14 KLHL42 LAMA1 LINGO2 LPIN2 LPP LYPLAL1 MAEA MAP3K1 MC4R MPHOSPH9 MTNR1B NXN PCBD2 PCNX2 PEPD PEX5L PLEKHA1 PLS1 PRC1 PROX1 PSMD6 PTEN PTPRD RASGRP1 RHOU RNF6 SDHAF4 SLC30A8 SPRY2 SRR ST6GAL1 SYK TCERG1L TCF7L2 TGFBR3 THADA TLE1 TLE4 TMEM154 TMEM163 TMEM18 TP53INP1 UBE2E2 VEGFA VPS26A WFS1 WWOX ZBED3 ZFAND3 ZFAND6 ZMIZ1 ZPLD1
Column: pgen.1006466.s010.xlsx-Distinct_genomic_loci-Reported_Gene_s

Genes (140): ACHE ADAM30 ADAMTS9 ADCY5 ANK1 AP3S2 ARAP1 ARF5 ARL15 BARX2 BCL11A C2CD4A C2CD4B CAMK1D CCN4 CCNQ CDC123 CDKAL1 CDKN2A CDKN2B CENPW CMIP COX7B2 CR2 CRHR2 CTCFL DCD DGKB DNER DUSP9 ETV1 F3 FAF1 FAM241B FITM2 FTO GABRA4 GALNT18 GCC1 GIPR GLIS3 GPSM1 GRB14 GRK5 HHEX HLA-DQA2 HMG20A HMGA2 HNF1A HNF1B HNF4A HUNK IDE IGF2BP2 IL20RA IRS1 ITGB6 JAZF1 KCNJ11 KCNK16 KCNQ1 KIF11 KLF14 KLHL42 LAMA1 LEP LGR5 LINGO2 LPIN2 LPP LYPLAL1 MAEA MAP3K1 MC4R MPHOSPH9 MTNR1B NOTCH2 NXN PALM2AKAP2 PAX4 PCBD2 PCK1 PCNX2 PEPD PEX5L PLEKHA1 PLS1 POU5F1 PPARG PRC1 PROX1 PSMD6 PTEN PTPRD R3HDML RASGRP1 RBM38 RBM43 RBMS1 RHOU RND3 RNF6 RREB1 SACS SDHAF4 SGCG SLC16A11 SLC16A13 SLC30A8 SLC44A3 SND1 SPRY2 SRR SSR1 ST6GAL1 SYK SYN2 TCERG1L TCF19 TCF7L2 TGFBR3 THADA TLE1 TLE4 TMEM154 TMEM163 TMEM18 TMEM45B TP53INP1 TSPAN8 UBE2E2 VEGFA VPS26A WFS1 WWOX ZBED3 ZFAND3 ZFAND6 ZMIZ1 ZPLD1
Column: pgen.1006466.s010.xlsx-Candidate_human_genes-Reported_Gene_s

Paper: PMC5147809
